Paper: PMC11519253
Source: Rummagene, which extracts columns of genes from supplementary tables. Genes are given as human symbols even where the study used another organism, and not in the table's order.

Column: 11671_2024_Article_4130.nxml-Table_5-Isolate
Genes (9): KRT3, KRT5, KRT1, KRT14, KRT9, KRT7, KRT10, KRT15, KRT4
